Gene lists read by software from the paper's tables and supplementary files (Rummagene). Names were converted to human gene symbols, whatever the organism studied; row order is not kept.

Genes (8): CARD8 NLRP3 AIM2 NLRP6 NLRC4 NLRP1 IFI16 NLRC5
Column: fcimb-13-1173505.pdf-5-Types_of_inflammasome

Genes (5): AIM2 NLRC4 NLRP1 IFI16 NLRP3
Column: fcimb-13-1173505.pdf-10-Inflammasome

Paper: PMC10351387
